Source: Rummagene, which extracts columns of genes from supplementary tables. Genes are given as human symbols even where the study used another organism, and not in the table's order.

Genes (6): ATG5, GPX4, NCOA4, SLC40A1, ULK1, USP24
Column: 42003_2024_6999_MOESM1_ESM.pdf-1-Gene_name

Paper: PMC11461744
